Paper: PMC11124667
Source: Rummagene, which extracts columns of genes from supplementary tables. Genes are given as human symbols even where the study used another organism, and not in the table's order.

Column: medi-103-e38275-s005.xlsx-Sheet1-Mapped_genes
Genes (117): ABHD4, ACSBG1, ADCY8, AIFM3, AKIP1, ANO2, ARRDC4, BEND5, CAB39, CDH9, CLDN23, CNTN5, CNTNAP2, CNTNAP4, COLEC12, CPAMD8, CSMD1, CSNK1G2, CUBN, DAD1, DDX60, DICER1, DNAH11, DNAJA4, DNM3, DOCK10, DROSHA, ECT2L, EDNRB, EGFLAM, ELAVL4, ELN, EPHA3, EVA1A, EXOC4, FBLN2, FHIT, FREM3, FRY, FSTL4, FSTL5, GABRA2, GCNT1, GGTA1, GM2A, GNGT1, GOLGA7, GPAM, GPR26, GRB10, GRIN3A, GRIP1, GRM5, GYPE, HBS1L, IGSF9B, KCNN2, KLHL14, KLHL42, KNDC1, KSR2, LRRTM4, LTBP1, MAGI2, MAP3K7, MMP20, MMP7, MUC2, MUC6, MYB, MYH11, NOS1, NOS2, NPY2R, NT5M, OTUD7B, PBX1, PFKP, PIK3CG, PIK3R1, PIP4K2A, PITPNM3, POMZP3, POU4F1, PPARGC1B, PRAG1, PRR16, PTHLH, RAPGEF2, SFRP1, SH3D19, SLC14A2, SLC29A4, SLC6A5, SOCS3, SORCS2, SPMIP3, TACR1, TAFA5, TBL1XR1, TFPI2, TMEM270, TNP1, TNS1, TPST2, TRAPPC11, TRH, TRHDE, TRIM36, USP35, VPS13C, WHRN, WIPI2, WNT7A, ZCCHC2, ZFP64, ZFPM1
